Paper: PMC12646633
Gene lists read by software from the paper's tables and supplementary files (Rummagene). Names were converted to human gene symbols, whatever the organism studied; row order is not kept.

Column: v1.xml-Table_3-Gene_Name
Genes (11): DES, DMD, FLNC, KCNQ1, LMNA, MIB1, MYBPC3, MYH7, PLN, TNNI3, TTN
